Paper: PMC4650858
Source: Rummagene, which extracts columns of genes from supplementary tables. Genes are given as human symbols even where the study used another organism, and not in the table's order.

Column: 12864_2015_Article_2140.nxml--Ensembl_ID
Caption: summed together, which revealed the genes involved in the highest number of interactions genome-wide. **1**  Genes with the highest number of promoter:enhancer interactions in RNA Polymerase II ChIA-PET with 8WG16 antibody in human K562 cell line, replicate 1 [21], see associated text for more details on processing of this datasetMTHFRCLCN6BCORPIM1MYLIPTNFRSF8NR4A2CCDC71LGADD45ACEBPB
Genes (10): BCOR CCDC71L CEBPB CLCN6 GADD45A MTHFR MYLIP NR4A2 PIM1 TNFRSF8
